Gene lists read by software from the paper's tables and supplementary files (Rummagene). Names were converted to human gene symbols, whatever the organism studied; row order is not kept.

Genes (667): GBP4, ARGLU1, RND3, SPG7, ATP1A1, WIPI2, GPR3, SGK1, DUOXA2, MT1E, JTB, HMGB1, LASP1, STK17B, SLC25A36, AK2, GSTM3, SOCS3, PITPNA, ZSWIM4, GLUL, GRINA, SPSB1, TOB1, DUSP4, RPS10, PALMD, CLDN7, CLDN1, BMP1, TRIP10, POSTN, CSAD, ULBP3, TAX1BP1, RPL19, RHOC, PPP1R18, IGLL1, LAPTM5, SOX15, PLEKHG6, ATRAID, AMD1, ECM1, BCL6, ERF, RPL23A, ZYX, GPS2, THBS4, TRPV3, COQ4, ZFP36L1, GAREM1, TMEM165, PLA2G3, CEPT1, IER5, PNPLA2, MAP3K8, HOXC5, ACTB, EGR2, SCPEP1, GSTA1, RPLP0, EIF3D, DUSP7, PDXP, NAPA, SH3BP1, INO80C, IGFBP3, KARS1, TFDP2, RPS2, FBXL3, VASP, SARAF, HSPA8, OSGIN1, UBE2H, C11orf24, APPL2, TPT1, CDC34, ACTN4, FBLN1, BHLHE41, CIST1, RPS18, CAMK1, MIDN, GATM, DHRS7, NFKBIZ, RPL13A, SULT1B1, CRBN, EIF5, RPS14, SCP2, CLTA, ITGA3, SFN, CD74, PCGF3, RPS7, EEIG1, BCO2, B4GALT4, VNN2, BTG3, EGLN3, SNRPD1, SLC26A3, UBXN2A, CHMP7, PLCXD2, NYAP2, TNFRSF12A, MAOA, SULT2B1, MKNK2, RPS3A, LRRC3B, PGGT1B, HNRNPDL, RAB24, PPP1R15A, RPL10, STAT3, HNRNPK, CD9, LGALS3, HSD11B2, OVOL2, SAFB2, CTTNBP2, CD99, RPL18A, TTC38, NACA, PRLR, NT5C3A, SOAT1, NOCT, FBXO32, AHCY, PA2G4, ARSB, PEBP1, POMC, GATAD1, CTXN1, TSPAN4, BCAM, GFRA2, FOS, DVL1, CCNL1, TST, SORT1, RPSA, RNF126, NDUFC2, EDN1, IGFBP4, KLF4, KLF10, LRRC58, EEF2, RAP2B, LAMTOR1, SLC30A1, JCHAIN, YWHAG, CBX4, ARRDC3, CHKA, RPL37A, PRDM1, RPS4X, SNRPG, OVOL1, RPS28, TM4SF1, SQSTM1, PABPN1, RPS26, YIPF4, WNT5A, FRRS1, PPM1L, NHERF2, RPS27A, WDR83, DCTN2, MRPL27, LUC7L, PRELP, HEXA, RPL9, BCL10, KRT35, BMP2, NAB2, MAOB, SLURP1, RPL29, AKIRIN2, HIF1A, RNF121, TRABD, IGFBP5, PRXL2A, BAG3, RPL30, BTG2, AVPI1, MRM2, HNRNPD, ELOVL1, APOD, GPANK1, SERTAD3, SLC6A4, MICALL1, STEAP3, ID2, RPL6, LY6G6C, MYADM, UBXN1, RPS4Y1, TK1, RPL35, EPS8, SAP30, RPL23, ECHDC1, RNF181, BCAP31, NXPE2, AQP6, SLC25A29, ATP6V1F, NIP7, WLS, AOX1, EEF1A1, RPL13, GNB1, RPL8, ASCL2, BCL3, LGALS9, CKB, MAFG, BAMBI, PKP3, ZNF385A, RPS15, AREG, CD68, TAGLN2, CA3, CRYBG2, RPL35A, CSRNP1, LETM1, RPL32, SNRNP48, ZNF217, CXCL14, IDH3A, IGFBP6, BPNT2, NXT1, IGFLR1, KIFC3, CHI3L2, C2CD2L, ACAP3, GRK5, TCEA3, RPL10A, PTGER4, CYB561D1, ACOT2, LRRC8E, NOC2L, NMRK1, BNIPL, CDC42BPG, CYP51A1, RCAN1, EXOC3L2, SCRN1, ARL4A, VHL, GRN, SVBP, MRPL2, YBEY, RPL24, PRDX6, LARP7, MCL1, CGN, MYL6, PPIF, RPL27, PSMD9, RPS11, PARVA, IER3, EFHD2, TUBB, HMG20B, COMMD4, KCNK5, EGFR, TRMT61A, TPRG1L, ALDH1A1, CHP2, SACK1H, FABP4, VMP1, TSKS, EEF1G, TUBB6, OXA1L, NOLC1, P2RY2, ITGB4, TMPRSS13, SLC5A10, EIF4B, COL17A1, TP53I11, GRHL3, GBA3, PSORS1C2, EHD1, RPS13, RNF41, COQ7, CTSA, SHMT1, TGM5, LEPROT, MID1IP1, POLE4, RPS29, SUCLG2, CDK2, KRCC1, JUN, VAPA, IVD, SUSD2, GSS, PHLDB3, ABCC3, DDX46, RTL8C, CS, ETS2, RPS25, SRSF6, SRSF5, SCNN1A, ZBTB7B, BLOC1S2, ZNF598, SFT2D2, CCL5, RPL18, SLC25A37, TNFSF9, PCBP2, ACTL8, SLC31A1, UBA3, PIM1, HBEGF, EPHA2, GRIN1, DEDD2, CLDN4, PLXNA3, RPL17, RPS23, RPL14, PHLDA1, RMDN3, TAF7, UFC1, RPL4, DHRS12, HSPA1A, PPRC1, EGR3, RPLP1, MAPK8IP1, RPS6, RASGEF1B, DYRK3, RPS19, DRC12, TTR, PCF11, TMEM88, SERPINE2, LRP10, PPIB, SERPINF2, ETF1, RPUSD4, NHERF1, PTGS1, BARX2, TMEM43, TJP3, PTP4A2, NIBAN2, DTX2, SNRNP70, YIPF3, RAB21, EIF3H, UBALD2, PER1, TGOLN2, TXNDC5, ZC3H12A, SLCO4A1, ARL6IP1, EGR1, RGS1, ENDOD1, CCT5, DUSP1, PRPF38B, CCNI, MESD, RHOB, EVA1B, TOB2, NAB1, CCDC106, NDFIP1, CYP1A1, SLC25A5, CYCS, SQLE, PMVK, GSTM4, PIM3, ATXN7L3B, SDHD, CDC42EP3, RPL5, ECHDC2, LUC7L3, GTPBP4, MATK, MRPL11, EEF1B2, TRD, C1GALT1, CMBL, PGAP6, DUOXA1, ATP5MC2, GADD45A, TMEM59, BYSL, IGFBP2, LPAR2, ODC1, PAPLN, TMEM161A, COPRS, COX4I1, THAP3, MAP7D1, DUSP6, PEDS1, RPL31, RAB11B, SLC35G2, RPL12, SLC35C1, ADAMTSL4, BHLHE40, NQO1, PLAUR, MMP2, F2RL1, NHP2, TMEM40, MTA2, NUDC, TTLL10, COQ2, ENSA, MPRIP, CSRP1, CD3D, CLU, NASP, ICAM1, IER2, DHRS11, RPL34, ID1, TRIB1, CDS1, TMEM86A, EBP, RIGI, PLEKHG5, MFAP4, RPL7, NR4A1, CD3G, CLSTN1, RUNX3, PHF13, CXCL16, CTSK, TGM1, APEX1, COQ9, TUFT1, PHF12, MYC, MPDU1, ACSL3, PRICKLE3, DST, UNC45A, COLEC12, PCK2, TICAM1, AIFM2, PTGR3, GSTP1, OS9, FAM43A, SIRAL2, NPEPL1, H1-0, RARA, RETSAT, DDX3X, CCL21, ELMOD3, ST6GALNAC2, RPS17, TXNDC11, SFRP1, SNX13, UPK3B, JUNB, KBTBD4, RPS3, PDE7A, UPP1, ANAPC16, HOXC8, IL1A, TPM4, TRAF4, FOSL1, BDH2, UBE2J2, C1QC, SEMA3F, JMJD6, BAAT, GJB3, RPS8, TMA16, ADORA2B, RPS5, MRPS31, NPTN, LYPD5, RPL27A, VASN, ZFP36, NUCKS1, LYPD2, HSPB8, UQCC6, FHL2, CDKN2B, ATP6V1C2, SLC25A12, CLDN5, HADH, RPS12, ZNF276, HK1, LRAT, NOP53, ACO1, UBE2G2, PDK3, EFNB1, EIF3E, DDX17, CDKN1A, ZNF185, RPL39, TRIM35, GGT5, PIP, GNB2, SRSF2, DUOX2, SSR2, ERRFI1, EIF4G2, RPL21, MRPL10, MAT2A, ACP3, NOTCH3, SLC20A1, RASL11A, BCL2L13, PLIN3, GIPC1, SSH3, DUSP3, SEL1L3, TGM2, MFSD2A, RPS27, LMNA, GPR39, SLC25A25, TENT5B, YPEL3, RPL38, EHF, CAMSAP3, UTP14A, CTSL, POLD2, LRCH4, MUC1, BRMS1, ANP32A, SACK1G, NENF, RPS9, FAM174B, ASCC2, DNASE1L3, MAP1LC3B
Column: 41598_2018_37397_MOESM7_ESM.xlsx-EDGER_D0_VS_D14-gene_short_name
Caption: we applied the most popular and robust methods, Cuffdiff and DEXSeq.3,26–43. Datasets S3-(1), S3-(2), **S6**  Dataset S3-(4)

Genes (900): PRC1, RPL26, ITGB1BP1, BLCAP, LRRC3B, PCK2, HOMER2, FABP5, JUN, S100A2, ATP5F1A, TYMS, CTSC, MXD3, ELOVL1, PAIP1, CASTOR1, BSPRY, WFS1, ID1, TMEM14C, EML4, TTPA, RPL29, PSMD9, IK, CTNNB1, CWH43, TRIB1, TMEM79, SNAP23, ARL6IP4, FXYD6, SIAH2, PSAP, RAB18, LAPTM4B, B3GNT6, STK38L, H2AZ2, CYP51A1, OSGIN1, TSPO, PDZD11, PERP, ETS2, TPM4, NDRG1, KLF4, RHOD, ATXN7, ANXA2, TSKU, CTTNBP2NL, JCHAIN, SPCS3, TUBA1B, ELN, HIF1A, KLF3, LY6D, HSP90AA1, FUT4, BEST2, DHRS9, TRAF4, HINT1, LGALS1, MYL6B, MAFG, COMMD4, ATG101, ABHD6, PLPP3, NCK1, RBM39, TIMP1, GRIP2, F2RL1, RPL34, ATP6V1C2, RPS23, AGBL5, KATNBL1, ATP5PF, TRPM4, VPS26A, KIF20A, BMP1, SNX5, H3-3A, TTC9, RPLP2, THRAP3, PLOD1, B3GNT7, TMC4, PBK, MIPEP, POLR2G, FLNA, PRSS22, KIAA0232, CKAP2, TXNIP, VHL, DNAJC3, KIF15, H1-2, ATP6AP2, MTCH1, NECAP1, EMC6, EMP2, ARFIP2, HYOU1, CSRP1, B4GALT4, TMEM45B, YWHAG, TXNL1, PSMB8, CLINT1, PTTG1, TOB2, CDC42EP5, SCNM1, SLC75A1, HMGN5, MTCH2, ANP32B, RPS3A, TIPARP, LMO4, PPID, WNK4, GLUL, EVA1B, MCM7, NDUFS2, GANAB, OSBP, DUSP7, GLOD4, PSMB1, H2BC21, RPL14, MIDN, SEMA4B, ATP5MJ, THOC5, EHD1, CLTB, GLRX2, IGFBP6, RNASEK, IER3, PCF11, TMED9, COX7B, GDPD2, ARID4A, EFTUD2, LIPN, AHNAK, SCP2, ITPRID2, DENND1C, PLK1, DBI, CNIH1, CAPN1, SUMO2, CCNB1, NFE2L2, RHEB, AKTIP, HMGN3, HERPUD1, PAPSS2, BCL10, VASN, RPS18, ID2, SENP2, POF1B, PPP2R1A, UBE2C, CNPY1, CCNL1, C1orf116, KIF2C, H1-0, TXLNG, MKNK2, MPHOSPH9, AIFM2, ASPM, TACSTD2, FLOT1, ICAM2, MRPS18A, GLUD1, RPS19, SMAGP, BET1, DNAJB9, UQCRQ, SERPINB5, OSTC, NUSAP1, CRYL1, KIF23, KLF6, UMPS, PAX9, NEK2, STX17, CDC20, HNRNPUL1, SYNGR1, FXYD5, NUAK2, MYH9, CRCT1, PRR13, SMDT1, BORA, EIF3M, GJB6, RHOC, RPL13A, SSRP1, TMA16, FGFBP1, KPNA2, SPTSSA, RHBDL1, CD109, RAD21, AMZ2, HSPB8, IGLL1, UAP1, ELMOD1, CCNA2, EMC3, AKIRIN1, LRIG2, SESN2, SREBF2, CENPT, STUB1, UBL5, ARL6IP1, NQO1, IRF6, HSPB1, RAN, PGK1, FNBP1, QTRT1, ECI2, CHID1, THOP1, TOX4, RYBP, GSK3B, SMIM20, DEDD2, SIRAL2, COX7A2, JPT1, SEMA4C, UBE2W, CRYAB, MGST1, TICAM1, GSTM4, LRRC59, HNRNPA1, TCN2, B4GALT5, POLR1F, SLURP1, AURKA, HJURP, KRT19, OAF, PAM, SLC20A1, KRT35, SACK1H, SFRP1, KRT78, SPC24, XIAP, FAH, KIF11, NEDD8, STX4, COQ10B, PAQR3, EHF, ZNF750, ANXA5, TPX2, PIMREG, SOX13, CFL1, NCMAP, DYRK3, TAPBP, MRPS18B, ECT2, PDP2, SACK1C, CDCP1, BCKDHB, COPZ1, KRCC1, CYB5R1, RPS13, SPRYD7, RPS27, EGR3, KRT80, RAB24, OCIAD1, DBNL, NENF, ETHE1, SRP54, NACA, AP1B1, HNRNPK, EGR2, HSPA8, DUT, LTB4R2, TMEM171, CALML5, AREG, ATIC, UGDH, FAM3D, PIM3, CBFB, CDC25B, SELENOS, CCNB2, RPS27A, EIF1AD, RNF11, BIRC5, SAE1, SLC25A42, SLCO4A1, GRK2, MIX23, SFN, TMEM106B, UBALD2, TEAD1, INO80C, STAM2, ITGB4, KTN1, AKIRIN2, LDHB, MRPL4, ASS1, SORBS3, RGS5, EIF1B, DYNC1H1, RFC1, EFNB1, SLC10A6, TENT5C, EEF1B2, LRRC8E, PGF, TMEM33, PRXL2A, PRSS53, CCN1, PITPNA, SLC25A25, S100A5, TES, FH, DLG2, NUFIP2, NET1, BRD2, DAPL1, TMPRSS11D, CLDN1, AEN, UHMK1, KRT36, NONO, CENPM, BHLHE40, ALYREF, AK2, UBXN8, CD82, TMED5, PFDN5, CIST1, GOLGA7, HBEGF, PSMG1, NUDT21, CNBP, ELF5, MUC1, H2AC11, APMAP, TST, BNIP3, ADORA2B, EMCN, LDHA, ATP6V1H, PCGF3, REXO2, TMSB4X, BPNT2, PDK4, CLPTM1, ASB2, APOD, RAP2B, DNAJB1, JUNB, MTHFD1, KLF10, SPAG5, GSR, PPIF, IGFBP2, KRAS, PAFAH1B1, WIPI2, KIF22, HNRNPH3, CHCHD4, RHOB, GADD45A, GTSE1, MYADM, CLSTN1, MACROH2A1, LAPTM4A, DUOX2, ZNF326, REEP4, BUB1B, MAPK1IP1L, SACK1G, HOXC6, TXNDC17, SAR1A, RNF5, HYCC2, GSTM1, RPL10A, SLC25A3, TOMM7, SRPK1, BUD31, PIN4, MFAP4, ABHD4, DES, ERBB2, STX10, PCLAF, KDR, ESPL1, MYO5A, SUN2, AMIGO3, CYYR1, CTBP2, MYC, YWHAE, WDR83, PKM, FUBP1, ESRRA, CDKN3, CCDC106, RPL38, UBE2A, CCNF, RARA, PGAM1, RNASEH2A, IFITM2, RRM1, C1GALT1, DNAJA1, SRP14, TMEM41B, MGST2, LMNB2, ATP5PD, BANF1, BCCIP, MPC2, RACGAP1, MKI67, JMJD6, HPCAL1, FLT1, COPS4, SERINC1, BCAM, TTLL12, NIBAN2, ERRFI1, TROAP, SLC9A3, PAQR5, RGS1, TGFBI, ATP1B3, DUSP6, GSTM2, SERTAD1, USP12, TIPRL, DESI2, ACAT2, RPS6, MRPS31, PRKCSH, IVL, CENPF, SDHA, ECHDC3, TMEM164, PDCD10, ACADS, HTATIP2, PLEKHF2, MAGOHB, MRPS23, ENG, ARL5A, IMP3, RPL30, TUBB, EPHA1, PIM1, CCM2, POSTN, CDCA8, RCAN1, MLLT11, LYPD6, BNIP3L, INSIG1, NCAPH, CIAO2B, RETREG3, CD44, CHMP4C, EGFR, SLC26A2, COA3, RPSA, PSAT1, TTC19, UQCC4, ABHD8, CRELD2, ENSA, FKBP2, PLIN2, CLDND1, HMGB1, KRT6B, CDCA7, CAT, SERPINH1, CAPG, TMEM259, ERF, NDUFS8, UNC119B, SNRPA, GIPC1, RPL24, HNRNPUL2, LXN, SARAF, LRCH4, LTBP4, TAF15, CNTROB, MCRIP2, PA2G4, TMPRSS11A, PNPLA2, OTUD6B, ARRDC4, GGT5, PRDX5, PRKAB2, MFSD2A, ANLN, EEF1G, FOSL1, PSMD2, SELENOK, PPP1R15B, THAP11, CSRNP1, OSER1, BUB1, CSNK1G2, APP, PRPF38B, NR4A1, TGM5, TOP2A, MMD, TSPAN3, AGPAT2, CA1, CIRBP, DUSP1, SLC25A28, EEF1D, CSAD, SYTL2, ODC1, BCL3, ITPKC, SUPT20H, COX6B1, MT1E, KRT5, TSPYL1, TACC3, PSENEN, DERL2, NDUFA9, SLC25A34, KCNK6, LGALS9, PIK3R2, RIPK4, RPS15A, SLC25A23, CD81, DAZAP1, CDCA3, CYP26A1, GNG5, LPO, ANKRD22, PRICKLE3, ATP5ME, GPT2, NR2F6, GRHL3, TENT4B, ALAS1, EPHA2, CHP1, GSS, RPS14, PLCXD2, RAP1B, DECR1, PRELID3B, BAG5, PLPP2, SPSB1, TUBB6, PICALM, RALGAPB, BCAP31, LUC7L3, CYB561, B3GNT3, DLGAP5, LPAR5, PHLDA1, HSPA1A, MORF4L2, TCEAL8, N4BP1, DDB1, CDK2AP2, LRRC28, MED15, CD9, TK1, SLC39A8, S100A14, IER2, CDC42EP4, COL17A1, STAT3, ACER2, RPS29, PDLIM2, PDIA4, ZFP36L1, HSPBP1, EIF1, ORC4, NDUFV1, ARL5B, RHNO1, PSMC5, MED6, ACOT11, SLC25A11, ATP5MC1, EMD, RPL39, FRRS1, H1-10, IMMT, ACTB, TJP3, TUBB4B, NDUFB9, STYK1, S100A4, ATF3, PCBP2, H2AZ1, IFRD1, AZGP1, OVOL1, PHGDH, ZMAT5, COPE, RNF223, CXCL16, H1-3, SDHC, YPEL3, CDKN2B, MYO1C, CENPN, HS3ST6, HDGF, RPL15, ATP6V1B1, TNC, RPS28, TMT1A, DLGAP1, GAMT, SKA3, AKAP1, LGALSL, MYO1D, CANX, SLC25A33, TIPE1, TOB1, EPN3, MND1, HMGB2, SDF2, TUFT1, CST6, PAPOLA, GXYLT1, FKBP4, PRDX3, CLDN4, PPP1R15A, CDK1, PHF13, UBLCP1, ZFP36, CAMSAP3, PEBP1, CHCHD7, NAXD, PLAUR, RAB21, BICDL2, HSPA5, LYPD3, PKIA, FOSB, EIF4A2, CCT8, NDUFC2, CHST4, DESI1, GLG1, COL3A1, ITSN2, GREM1, ETF1, NABP1, MAOA, FEM1B, MMP2, KIFC1, DSP, PLAC8, GPI, NDUFA3, PSEN1, APEH, RPS26, CALR, MCL1, OXA1L, AURKB, PMF1, PTTG1IP, SRF, HINT3, FMO5, LGALS3BP, ARG1, NSMCE1, CGNL1, WLS, EGR1, AK1, CD99, BTG2, C1orf35, RMI2, ATP5MC3, RFK, NDEL1, SLC25A36, SYNE2, GAPDH, NOP16, SLC16A1, DHRS7, KLF5, ZYX, PFKFB4, TPT1, CYP1B1, SERPINB2, IGFBP3, PNRC1, RTL8C, HNRNPU, HES1, HTRA1, WFDC5, PTGR3, SACK1D, SEMA3B, CUEDC1, PSPH, UCHL3, RAB5A, TAF10, RALA, SERTAD3, MAFF, ISOC2, HSP90B1, EIF1AX, ARF6, TRIM28, FANCL, PRDM1, HMMR, MAP3K8, WDR26, CCL2, CKAP2L, TMEM229B, RND3, SND1, AIFM1, BUB3, SDR16C5, RPL36A, BMP2, CKS2, MISP, ENDOU, HGH1, PSRC1, LAMP1
Column: 41598_2018_37397_MOESM7_ESM.xlsx-DESEQ_D0_VS_D1-gene_short_name
Caption: we applied the most popular and robust methods, Cuffdiff and DEXSeq.3,26–43. Datasets S3-(1), S3-(2), **S6**  Dataset S3-(4)

Genes (653): ETFB, PBXIP1, BNIP3, RIT1, CXCL11, HSPB1, PRDX2, DUSP6, SLC25A3, SULT1A1, CDS1, NDUFB3, CHP2, BMP2, AREG, CDKN2B, EEF1G, BICDL2, RBP2, SFRP1, GAPDH, EGR2, RPS3A, BTG2, SRP14, MSMP, ANKRD22, CAPZA2, EGFR, BSG, MYO5A, AOX1, H3-3A, RBBP7, RAMP2, UFC1, UBXN4, ZFP36L1, PROCR, ECM1, PYGB, GDI2, SLC30A9, RHOB, PARVA, BCL3, LY6D, XPC, B4GALT2, COL1A1, MAFF, COQ4, CTNNB1, RIPK4, TCP1, YPEL2, ATP1B3, GPI, IRF6, CASKIN2, MCM5, IDH1, PAQR6, DDAH2, COX16, MYADM, BANF1, ADAM15, MYL6, SEC11A, PLVAP, POSTN, MLF2, TSTD1, CDKN1A, DARS1, CXCL9, SNX5, MACROD1, ALAD, PERP, RIGI, ARG1, MTSS2, LGALS1, WARS1, MKNK2, BLVRB, DUSP7, EFNB1, TPT1, BTBD6, CNTROB, TIMM8B, FCER1G, HSPB8, GRN, TMEM97, GGH, PIGZ, RPS28, LYPD2, ANXA7, CLDN7, HYOU1, SLC35D2, TUBB6, CCNL1, EPRS1, EGR1, C8G, TJP3, SH3BGRL3, RPL14, PPP1R10, POLD4, SIAH2, LGALS9, RPS19, KLF4, ARRDC3, ISCA1, TP53I13, POLR2L, SLC44A1, NME4, RARA, CLDN3, CSRNP1, TMED4, RGS1, PLD3, TMEM165, CISD1, HNRNPK, SDS, HNRNPA1, NUCLEOLIN, LYPD3, ATP6V0D1, AP1B1, BLOC1S5, CCDC24, MYL6B, SPINT2, ZYX, LRCH4, B3GNT7, ELP5, RTL8C, ADORA2B, AHCY, SLC5A1, NMRAL1, PAICS, STAT3, NDUFA1, ACADVL, IL19, TGM2, UQCC4, DECR1, KCNK5, NDUFA3, INSIG1, KTN1, HNRNPL, SEMA3B, PSMB10, ITM2B, HDGF, TRIM28, BET1, PODNL1, SLC25A34, RAB24, TRIM39-RPP21, KLF10, PLEKHO1, CLDN4, WSB1, TCAF2, CHI3L2, PPP1R15A, IGFBP2, MRPL55, WDR83, KRT6B, CHCHD4, RNF213, RPL5, HSP90B1, MPV17, SLC25A36, DHRS9, KRTCAP2, TNP2, VIM, RPS13, VDAC2, PRR13, HS3ST6, UQCR10, CTSK, PLAUR, CSNK1A1, PPIF, PIM3, SERTAD1, CGN, APEH, MCM4, SEC61A1, COQ10B, USP18, SLC25A25, FMO5, APOD, BHLHE40, CXCL8, SARAF, SACK1C, IGFBP6, SLCO4A1, IER2, COL6A2, ZFYVE21, PSME2, CHI3L1, COL3A1, CLTB, NR4A1, CYSTM1, PGK1, EIF4A1, TMEM134, KPNA2, TMED9, CYP26A1, ACAA1, TINAGL1, S100A14, SDHB, PSMD9, LDHA, UBIAD1, TSKU, CCL8, COX7B, OSGIN1, HM13, OOEP, EIF1, PTGS1, PSMC5, COPB2, FGFBP1, GLRX5, CHD1L, FLOT1, TPMT, CDCA7, SPPL2A, SPINK5, PDIA4, RPS18, RPS14, NDUFB9, LAMP1, NSF, SLC35B1, MAOB, GK, POLE3, TUBA4A, ENG, KLF6, PDLIM2, CDC42EP4, GGCT, HMGCL, RPSA, CLTC, SLC1A1, MCM2, CRYAB, SPRR3, PLCD1, APOBEC3A, CLIC1, PIGY, PAX9, KBTBD2, GDPD2, CLDN1, AP2M1, NPM1, MST1, HINT1, COXFA4L2, LMAN1, RPL7, RPL34, PSAT1, MUC1, IMMT, SAE1, UBL4A, IER5, TM7SF2, MGST1, RBMX, ACP3, PLEKHN1, CD109, NDUFC2, CHCHD10, S100A11, RPL10A, ASCC2, C1GALT1, ADAMTSL4, CCDC43, CALU, YPEL3, GSTM3, ATP5F1B, ACTR3, ID2, RPLP1, FAU, UBALD2, JUN, MMP2, SORBS3, TGFBI, EMCN, HSPA5, TAP1, RPL29, JUNB, DESI1, PNPLA2, IVL, EMC6, PLAAT3, NACA, TOB1, ZNF385A, NAT1, ERF, SELENOW, CIAO2B, MTRFR, HNRNPH3, P4HB, SLC25A33, CDC34, NEU1, GJB6, PCF11, SERTAD3, FAM174B, ERRFI1, HNRNPU, OSER1, PSORS1C2, KRT80, MRPL27, RWDD1, PLPP3, NET1, RTCB, CLN8, RPN1, TPM4, NPM3, FAH, PIN4, BSPRY, LTBP4, MAFK, C1QTNF7, NT5DC4, MCM3, CCDC106, MRPL2, PDGFC, ANXA1, CSAD, KRT5, SRF, EGLN3, PKM, GRIP2, PPP1R2, GUK1, SACK1G, PPARD, RPL39, IGLL1, DSG3, ARHGDIG, RPL30, ANXA5, SERPINB6, ATF3, CARNS1, TMEM79, GLUD1, HBEGF, TMEM9, SOD1, DSP, RPL13A, KRT36, GPS2, IL36B, IRF7, E2F5, MRFAP1, AHCYL2, ZNF428, CRNN, COX20, EGR3, PGAM1, ZFP36L2, PHF13, PPDPF, PLCXD2, ETHE1, NDEL1, AK1, EVA1B, EIF1B, TMEM253, KLHL21, TRIB1, FABP4, SDR16C5, MRPL40, SERPINH1, CCDC28B, RPL15, CDPF1, FKBP2, PAPSS2, MAOA, MUC20, SLC50A1, SLC20A1, TRAPPC1, ZNF750, CCDC85B, MUSTN1, ATP6V1F, GLMP, PTPMT1, GLOD4, TOB2, GMDS, ZFP36, GADD45A, PCBP2, TTLL10, UGCG, AQP6, COX14, CXCL16, GRHL3, COL6A1, CCL5, SPARC, MRPS18A, VAMP5, FOSB, BMP1, CD99, PSMD1, TMEM171, CYP1A1, MAGIX, ISG15, LSMEM1, MFAP4, CD44, TNC, SLC9A3, MCM7, DDX1, PCBP1, IL36A, EPAS1, OVOL1, PHGDH, CD302, CCDC80, CAPS, RPL38, ATP6V1B1, REXO2, DCAF16, YWHAE, TARDBP, SQOR, ID1, MXRA8, SFN, ASB2, TICAM1, OXA1L, PRR5L, PRXL2A, CCN1, SLC25A28, PRICKLE3, EEF1A1, FBLN1, MEDAG, ZNF207, CD9, DEK, IL36G, SLC25A1, GPR160, TUFT1, CNIH1, RAB4A, RCAN1, EIF3D, MNMIP1, LY6G6C, ATXN7L3B, NAXE, AKR1C4, SH3BGRL, POFUT2, SIRAL2, HMGB1, PER1, CPTP, IL6ST, PPRC1, CAMK1, MALL, MMAB, SYTL1, CGNL1, TPM3, PTPRCAP, SPG7, ISG20, SEC24D, EEF2, WNT5A, SPSB1, PLXNB2, TMEM256, PNRC1, JCHAIN, C1RL, ECHDC3, RPS27A, DUSP1, RPP14, CBR3, RAPGEFL1, RND3, ATP5F1A, KRT78, CYYR1, PRSS27, NDUFB7, ANXA2, LRRC8E, B3GNT6, MYC, SCP2, FABP5, RPS12, EEF1B2, TSPO, MCL1, DDX54, NDUFB11, EHF, RPE, BCAP31, MISP, B4GALT4, ETS2, JAGN1, FOSL1, STK17B, TSPAN4, PAM, CXCL6, BDH2, TXNDC5, ATP6V1C2, NFIX, ACTB, TSN, UMPS, IGFBP3, CHP1, FBP2, RFC1, REEP4, RPL24, PKP3, PRSS8, UBL5, TSKS, RPL4, CKB, ERO1A, COL1A2, SLC5A8, CHMP2A, IER3, TFDP1, GMFG, TXNIP, TTC38, SLC28A3, PARP9, AGPAT2, ARF6, MIDN, F2RL1, SERP1, OAF, MARK2, TGM5, BCL2L1, CCL21, SERPINB2, PNPT1, SYTL2, RAP2B, BUD23, CCL2, TMEM45B, PSENEN, C2, EPCAM, BARX1, APP, PPCDC, RHOC, SOD2
Column: 41598_2018_37397_MOESM7_ESM.xlsx-DESEQ_D0_VS_D3-gene_short_name
Caption: we applied the most popular and robust methods, Cuffdiff and DEXSeq.3,26–43. Datasets S3-(1), S3-(2), **S6**  Dataset S3-(4)

Genes (536): PLPP3, SLC25A21, MMUT, GSTK1, CTBP1, RPS9, PTPA, TPM4, PMVK, DBT, PRXL2A, RCN1, LGALSL, ID1, CHP1, ARPC5L, OR51E1, CHKB, EIF4G2, TIMP3, TGM1, GSS, RPSA, RPLP0, ADAMTS1, TMEM14C, ZNF24, TMEM259, SFN, PDE6A, SQSTM1, RHOC, CLCC1, COL1A2, NDUFS2, PKP3, FCGRT, KIFC3, MAOB, RPL39, THBS4, TGFBI, ANXA2, CCN1, EGR2, COQ2, IL22RA1, ADGRF4, DUOX2, ALDH3A2, DDAH2, IER2, GRIP2, SLCO2A1, TAX1BP3, LMO4, PLIN2, PTPMT1, FH, NCK1, PSAT1, CTDSP2, ATF5, SERPINH1, PTBP1, CSAD, HMGCS2, NACA, ATP6V1C2, SLCO4A1, RPL18, OCIAD2, AHCY, EIF4B, RPL38, SSR2, RPS3, CYP26A1, NECTIN4, RPL15, HK1, CYB5R1, CTTNBP2, PDK3, NFYC, SQLE, GSTM1, BPNT2, CCNI, VDAC2, OTUD1, SLC20A1, WDR83, BRMS1, FABP5, PPIF, CD99, GSR, CLIC1, DHPS, TRABD, GINS2, SIRAL2, WFDC5, KCTD11, SMDT1, MCL1, SUSD2, LYPD2, GHITM, VHL, EFNA1, RAB24, ARL4A, ANKRD22, RPL18A, HNRNPUL1, B3GNT3, IMPDH1, RALY, COQ7, CAV1, COX4I1, CD44, PPP1R10, CHMP7, EIF3E, SLC6A4, TUBA4A, RPL30, CFD, PYGB, RPL4, CLN8, VAPA, RPL13, KCNK6, SLC1A5, RPL19, LAMP1, ACADSB, PEBP1, CRNN, RPS11, ATG4D, PTGR3, EHF, GSC2, NDUFA1, FXYD6, RHBDL1, MALL, RPL5, ZNF32, TXNL1, AP4S1, BCKDHB, SERTM1, ATP5MK, SCNN1A, IGLL1, DESI1, APP, RPLP2, PLA2G3, ZNF598, COL14A1, SEC62, CD3D, GCSH, RPL10A, ANAPC16, RHBDD1, ZNF428, IVD, TMEM50A, UQCRH, RPL27, PAIP2, CLSTN1, CGN, IGFBP2, SRSF6, GSTA5, RPS28, APOD, GPX3, SHMT1, RPL7, RPS29, TMPRSS11D, APPL2, PIM3, RHOD, COL15A1, PLBD1, YWHAE, SELENBP1, ZFP36L2, COL5A2, HNRNPK, GLUD1, EIF3D, PSMD10, C1GALT1, MGST3, ATP5F1A, OGDH, DLGAP1, PA2G4, CBR4, SURF2, RPL7A, SARAF, ANKRD29, BGN, GGACT, PRDX3, COL6A2, LIFR, CDK5, ROBO1, BDH2, JAG2, SLC44A1, CHST4, H2BC21, ME1, ATP5ME, ETNPPL, GPRC5C, JCHAIN, OTX1, LARP7, HNRNPL, CYP2B6, NENF, SPARC, ARRDC4, DST, RPL37A, BCAP31, EHD1, NAB1, EEF1B2, CKB, RHOB, MSMO1, ABI1, SNX8, PDIA4, FKBP2, SYTL1, RPL13A, COL6A1, NUBPL, HP1BP3, RPS10, ENSA, FOXA1, RPS4Y1, TMEM229B, CTSZ, HIF1A, RPS2, NUDCD2, RHOA, NSA2, PAPSS2, RPS5, RPS27, ZNF385A, SLC5A10, CYYR1, TICAM1, IGFBP3, EEF1D, MIDN, DLD, GPI, KLHDC3, RPL29, TENT5B, AK1, KCNK5, PPFIBP1, LGR6, FAM131C, EIF3H, PCBP2, SDHD, RPS18, BNIP3, D2HGDH, SFRP1, GBA3, CD81, RPL24, ATIC, RERE, DDX1, ZNF185, BEST2, APEX2, RPL31, TRIM28, MFAP4, TMPRSS13, ELOVL1, PTPRCAP, PLIN3, BRI3, IL6ST, EGFR, PTP4A1, CIRBP, FHL1, RPL27A, LEPROT, CRYBG2, EGLN3, PABPN1, C1orf116, RPS27A, SPINK5, SULT2B1, MPDU1, EMCN, EPHX1, PCYOX1, CYCS, BHLHE40, PDHB, PTGR1, SERPINB10, IQGAP2, EIF5, NFIX, TARDBP, RPE, TJP3, KLF10, OVOL1, SIKE1, MYLIP, VIM, NDEL1, IL36RN, NYAP2, RPS4X, RPS13, C1QA, DEDD2, CSTF2T, PRSS27, GLG1, HMGB1, MGP, EPN3, PHGDH, ARG1, SLC25A11, RPS26, ACADS, RPL34, SPR, RPL10, P2RY2, NUCKS1, SLC16A1, NDUFB6, TMEM33, EEF1A1, BHLHE41, PDLIM2, PARVA, RPL8, MAT2A, COQ9, TMT1A, CXCL16, CYB5R5, CCL21, FAM120A, CSTB, CTNNB1, ERRFI1, ADSS1, RPS6, BSPRY, BICDL2, TPMT, WNT5A, CCDC106, RPL9, RARA, IVL, COA5, PGRMC1, SMIM19, MICALL1, ATP6V1F, GSTA1, USP18, MAPK6, PISD, CADM1, IGFBP6, NT5C3A, C9orf40, COL1A1, KLF12, NQO2, ZDHHC4, ETS2, EEF1G, CPTP, HAVCR2, THRB, COX7A2L, TIMM8B, TST, KRT5, BCL3, CSKMT, CAMK1, TGM2, DES, ODC1, RPL14, S100A4, GRHL3, HNRNPA0, CYP51A1, BNIPL, S100A11, SDC1, IGFBP5, THRAP3, COL17A1, RPL23, CNTROB, MLF1, AK2, MKNK2, ZNF276, COL3A1, TAF7, ATL3, POLR2A, SIRT7, CAT, ESD, RPL17, ENTPD5, VEZF1, PRLR, PRSS35, KCTD1, TMBIM6, POSTN, DDX6, ALDH4A1, DRC12, DPT, CDS1, RPL32, RPS23, ERO1A, TCEA3, MRPL27, GJB6, ARRDC3, TXNDC5, CD9, CDKN1A, OXA1L, RIGI, PAM, DHRS7, TGM5, RPL6, TTC38, ELF5, EEF2, MAGT1, FAM43A, SLC30A1, TSEN34, GLUL, SSR4, SNX5, ATP1A1, SACK1G, CDKN2B, PFKFB4, RPS19, ADAM15, RPL23A, GIPC1, DUOXA2, SLC5A6, CUEDC1, KLF5, PIN4, LRRC3B, COPE, MSRA, MAOA, ACO1, HBEGF, HSPA9, TP63, POMC, PPP1CB, HBQ1, BAMBI, RPS14, PRSS53, SPATA20, MRPL13, HADH, MESD, CAMSAP3, NDRG1, INSIG1, LRATD1, IL17RC, LSM2, YIPF3, PHLDB3, KRT80, RAB21, NONO, KRT78, SUCLG2
Column: 41598_2018_37397_MOESM7_ESM.xlsx-DESEQ_D0_VS_D7_WO_B29-gene_short_name
Caption: we applied the most popular and robust methods, Cuffdiff and DEXSeq.3,26–43. Datasets S3-(1), S3-(2), **S6**  Dataset S3-(4)

Genes (835): ACO1, CLDN1, METRNL, TRIB1, VASN, EIF4B, GRK5, KLF10, ID1, PDK3, AKR1A1, PJA2, ZNF385A, PITPNB, DUSP3, WNT5A, CLDN4, EHD1, IGLL1, AK2, TGM1, HBEGF, BAAT, MYADM, COQ9, UBE2H, RPS3A, TUFT1, SRSF5, AQP6, RPS23, PNPLA2, RTL8C, JMJD6, BARX2, SLC25A12, RPL34, TGM5, RNF126, GIPC1, NENF, NASP, MRPS31, RAB24, GPR107, NUP50, PON2, TMEM165, SFT2D2, BCAM, COQ7, RPS3, NUCKS1, FAU, EIF3H, RPS15, NFKBIZ, DYNLL2, RPL36A, SLC25A11, CSTF2T, APEX1, GLUL, CHKA, YBEY, ZBED1, PLCXD2, PSORS1C2, SEL1L3, NOC2L, EFHD2, EEF1B2, RPL7, SQSTM1, ADM, MFSD2A, DEDD2, MRPS33, TMEM59, HSPA1A, SLC25A29, CNOT8, RPS18, RPL37A, ACOT8, CRYBG2, FMO5, ANXA2, CCNL1, GLRX3, CRABP2, MED11, CD74, SUCLG2, EIF4G2, UBA3, UTP14A, ODC1, SOAT1, BPNT2, CLDN7, RPL35, ARL6IP1, NPTN, EDN1, PLXNA3, RPL10, KCTD1, TRAF4, IL1A, CD68, DDX3X, RPS6, KCNK5, UBXN2A, TIMM8B, PFDN5, TUBB6, SFN, CTNNB1, SNX13, RPS8, RPS7, CDKN1A, ZNF598, RPS2, CHMP7, OAZ1, ID2, CIST1, CMBL, PTP4A2, RASL11A, SSR4, TJP3, BCAP31, ASCL2, MUC1, RAP2B, ENTPD5, NQO1, DYRK3, ELMOD3, ING4, MTA2, LRRC8E, OOEP, SRSF2, RPLP0, SACK1H, RASGEF1B, IER2, GNB2, COX7A2L, CLSTN1, JUNB, LEPROT, CAMSAP3, IGFBP3, MATK, CTSL, SMIM20, RPS4X, PLAUR, ATRAID, DNAJB1, ACTN4, RPL35A, TPMT, TNFSF9, MRPL10, RPS26, MAST4, RPL18A, LRCH4, TCEA3, PRELP, CSRP1, SULT2B1, SLC25A36, CGN, RPL24, PTGR3, PEDS1, GPR3, PGAP6, UBXN4, DVL1, IGFBP5, SLC25A5, PPIF, SPG7, CXCL14, TK1, ECM1, ULBP3, BRMS1, IER5, MYL6, HCCS, SGK1, DNASE1L3, NAB2, EBP, CTSA, COLEC12, SHMT1, PDE7A, GPS2, TOB1, NHERF1, SH3BP1, EHF, ABCF2, GGH, GRINA, HHLA2, USP12, RPL23, FH, PCF11, NOP53, CDKN2B, PPIB, CYYR1, TTC38, GPANK1, SLC25A25, ALDH1A1, RPL17, MAPK8IP1, DRC12, TAF7, SERPINF2, GRHL3, CROT, CYCS, LASP1, LYPD5, UBE2G2, SCP2, GATAD1, EVA1B, AMFR, CYP1A1, TMEM88, POLE4, P2RX3, DUSP7, EGLN3, ATP6V1C2, HMG20B, NAPA, THBS4, PLP2, TRIP10, RUNX3, F2RL1, SACK1G, BCL10, ATP1B1, NPEPL1, FAM43A, ZSWIM4, SUSD2, UQCRH, RPL5, CHTF8, SLCO2A1, SLC35C1, RAB21, DUSP6, COPS6, MFAP4, TSKS, VMP1, MPDU1, DDX17, ADAMTSL4, PRPF38B, DUSP1, LAPTM5, DUOX2, TPRG1L, RMDN3, LAMP2, QSOX1, RPS28, BLOC1S2, FABP4, TICAM1, ATG12, CDC42EP3, ZNF276, TTLL10, RND3, ERCC1, RPL31, LRAT, NACA, PCBP2, ITGA3, GSTA1, CCDC106, STK17B, TMEM40, NOLC1, KIFC3, CS, ZFP36L1, TENT5C, NFYB, ERF, TM4SF1, PPP1R18, MAOA, PTGER4, HOXC8, TENT5B, MECOM, CSRNP1, ASCC2, RPL30, PPP2R5C, SLC20A1, SARAF, SNRNP70, TAGLN2, UBE2J2, SLC6A4, FOS, KANSL2, JAG2, SNRNP48, GADD45A, PTGS1, TEF, GAREM1, PHF13, PDXP, WDR83, RPS27A, MFGE8, CCL5, ANP32A, NR4A1, RPL14, GSTM3, GSS, CISD1, JCHAIN, CTSZ, HADH, PMVK, TMED9, OVOL1, LY6G6C, THAP3, ADORA2B, MICALL1, NAB1, CAST, CSAD, MMP2, NDUFB5, NDUFS3, SPSB1, CAMK1, CHMP5, BDH2, BTG2, CKB, RNF181, HSPB8, FHL2, POLR2A, EGR1, NIPSNAP2, EEF2, NOTCH3, BCL3, RAB11B, VHL, PEBP1, RPS17, ZNF217, EPN3, SULT1B1, PER1, TPT1, MRPL9, SLC30A1, HOXC5, ACAP3, COQ4, PRDX6, ZNF185, CSDE1, GSTP1, CLU, OXA1L, TGM2, YIPF4, SOX15, SNX8, PCGF3, CYP51A1, ACTB, NIP7, PHF12, VAPA, APOD, EGR3, KLF12, MID1IP1, PSAT1, KLF4, CD99, SLC5A10, PALMD, TRPV3, C1QC, ZBTB7B, CANX, CCNA2, HOOK1, PHLDB3, PIM1, AMIGO3, RPUSD4, SNRPD1, TTR, JTB, FXYD6, SCRN1, GBA3, UFC1, HSPA8, RPL3, PRDX5, LGALS9, HNRNPDL, SAP30, AMD1, CDK2, CCL21, AMACR, UNC45A, NHP2, CLTA, BYSL, P2RY2, ARRDC3, RNF167, THUMPD1, DHRS11, BHLHE40, FBXL3, HERPUD1, PRLR, NT5C3A, SQLE, TXNDC11, SSH3, RPS13, SLC71A1, DHRS3, GLYCTK, PCK2, CCT5, ST6GALNAC2, ETF1, LRRC58, GRN, TMEM86A, MESD, NDUFS2, NDUFC1, C9orf40, TES, DDX46, PRDM1, MAP1LC3B, C2CD2L, ELOVL1, TST, MKNK2, SSR2, PLEKHG6, NUDC, ATF5, CUEDC1, APPL2, EFNB1, CRBN, MYC, PABPN1, TXNDC5, CDC34, UPP1, OVOL2, YPEL3, IBA57, SLCO4A1, NDUFC2, FAM174B, DST, CHP2, AREG, PLEKHG5, COQ2, CCDC107, ICAM1, CDS1, NHERF2, STUB1, BMP2, SFRP1, MAOB, RNF121, STARD5, PHLDA1, CTNNA1, PIP, CDC42BPG, RPL27A, URAD, IGFBP6, EGR2, TSPAN4, KARS1, RCAN1, RPSA, TRABD, COPRS, BHLHE41, FBLN1, IGFBP2, DTX2, COL17A1, POSTN, KBTBD4, SOD2, EID1, TAX1BP1, TRD, SPTAN1, NXT1, MRPL2, OSTF1, PIM3, HNRNPD, RPL8, FBXO32, EEF1D, HMGB1, CA3, MRPL11, GGT5, IFT57, DHRS7, PABIR2, UBALD2, GATM, PLIN3, FRRS1, ATXN7L3B, ACSL3, PA2G4, LARP7, OSGIN1, AIP, EIF3D, RPL23A, DDR1, RPL9, NXPE2, NOCT, LMNA, RASSF3, SIRAL2, EPS8, RETSAT, UBXN8, RPL13, EGFR, CLDN5, EIF4A1, GNB1, TOB2, LGALS3, CD3G, SIKE1, COMMD4, SDHD, ECHDC1, PAPLN, CYB561D1, RNF41, CD9, IGFBP4, ATP6V1F, TMEM101, FOSL1, LPAR2, EEIG1, SLC31A1, ARL4A, SDF2L1, GSTM4, TGOLN2, CTSK, ITGB4, RPL32, YWHAG, ETS2, UPK3B, CHI3L2, CEPT1, TMPRSS13, ZC3H12A, RPS14, SCPEP1, RPL6, RARA, SERTAD3, SORT1, CSTB, ARGLU1, NMRK1, SLURP1, POMC, SVBP, ARMC10, MRM2, MPG, MRPL27, ENSA, VEZF1, BCL6, SOCS3, PSMD9, INO80C, CDC50B, RPL18, MAT2A, PPP1R2, NONO, FAM131C, STAT3, HP1BP3, SNX5, GPR39, IVNS1ABP, C1GALT1, RIGI, PKP3, RGS1, PRXL2A, IL22RA1, ZYX, GSTM1, TMEM161A, KRT35, LETM1, TMEM150A, IGFLR1, EXOC3L2, ATP23, B4GALT4, CHMP2B, GBP4, RPS10, SRSF6, IVD, ARSB, HK1, CBX4, HSD11B2, IDH3A, UBXN1, CD3D, LUC7L, EIF3E, CIRBP, SLC25A37, BCCIP, PARVA, ENY2, RPS5, OTUD5, NMNAT1, ZFP36, TP53I11, RPS29, MT1E, DUOXA1, RPL29, RPL10A, ERRFI1, NIPA2, H1-0, BNIPL, BMP1, DUOXA2, GTPBP4, LRP10, RHBDD1, NYAP2, SLC26A3, VNN2, SEMA3F, ENDOD1, MAP3K8, MPRIP, TRIM35, NIBAN2, EPB41L4B, HINT1, TRMT61A, GRIN1, SAFB2, ARF1, DUSP4, NTPCR, COX4I1, RPS11, BCL2L13, OS9, NDFIP1, PKNOX1, TIPARP, LRRC3B, POLD2, RPL12, AOX1, SLC35G2, FRG1, BAMBI, PGGT1B, MAFG, YIPF3, BTG3, FAM8A1, LAMTOR1, SLC16A9, RHOC, DCTN2, SCNN1A, GFRA2, STEAP3, IER3, ATP5ME, RPS19, RPL27, MAP7D1, SERPINE2, GSK3B, CXCL16, LYPD2, RPS12, THRB, UQCC6, ZFAND2B, AVPI1, AKIRIN1, RPL19, PRICKLE3, TFDP2, C11orf24, JUN, EPHA2, NFKBIL1, ATP5MC2, AKIRIN2, ACTL8, MCL1, PTMA, HNRNPK, RPLP2, AHCY, RPL39, EEF1G, GJB3, LUC7L3, CCNI, TPM4, PPP1R15A, NIPAL2, RPS27, BZW1, WIPI2, EEF1A1, SNRPG, AIFM2, RPS9, BAG3, PXMP2, RPL21, ACP3, HEXA, ATG4D, ALG14, TMA16, CTXN1, RPS25, BCO2, ANAPC16, CTTNBP2, EIF5, PPM1L, RPLP1, KRCC1, RPL13A, WLS, SPINT2, MRPS34, GMPR2, MIDN, TMEM43, TNFRSF12A, PPRC1, NDUFA8, RPS4Y1, ECHDC2, RPL38, PLA2G3, RPL4, HIF1A, ZC3HAV1, ACOT2, PITPNA, NFIX, RHOB, DHRS12
Column: 41598_2018_37397_MOESM7_ESM.xlsx-DESEQ_D0_VS_D14-gene_short_name
Caption: we applied the most popular and robust methods, Cuffdiff and DEXSeq.3,26–43. Datasets S3-(1), S3-(2), **S6**  Dataset S3-(4)

Paper: PMC6345883 (part 4 of 17)
